Paper: PMC4996623
Gene lists read by software from the paper's tables and supplementary files (Rummagene). Names were converted to human gene symbols, whatever the organism studied; row order is not kept.

Column: v1.xml-Table_3-Gene_symbol
Genes (8): AREG, HSD3B2, SCARB1, STAR, CYP11A1, LDLR, LHCGR, EREG
